Source: Rummagene, which extracts columns of genes from supplementary tables. Genes are given as human symbols even where the study used another organism, and not in the table's order.

Genes (6): C2 C3 C4A C5 C6 C7
Column: dmso-17-3943.nxml-Table_1-Number

Genes (37): AKT1 AR CASP3 CASP8 CAT CAV1 CCL2 CCND1 CXCL8 CYCS EGF EGFR ERBB2 ESR1 FN1 FOS HIF1A HMOX1 IL10 IL1B IL6 MAPK1 MMP9 MTOR MYC NFE2L2 NFKBIA NOS3 PPARA PPARG PTEN PTGS2 SERPINE1 SIRT1 TNF TP53 VEGFA
Column: dmso-17-3943.nxml-Table_3-Target

Paper: PMC11512782
